Paper: PMC10091377 (part 1 of 2)
Gene lists read by software from the paper's tables and supplementary files (Rummagene). Names were converted to human gene symbols, whatever the organism studied; row order is not kept.

Column: IID3-11-e836-s007.xlsx-M_O-Symbol
Caption: the DEG sets used during clustering analyses can be found in the Supporting Information: **6**  Support6 File  Click here for additional data file
Genes (12): RPH3A, MS4A7, CD177, KIAA1671, TUBB2A, DEFA4, TUBB3, WARS1, CDKN1C, AP1G2, IL13RA1, ENPP7

Column: IID3-11-e836-s007.xlsx-M_V-Symbol
Caption: the DEG sets used during clustering analyses can be found in the Supporting Information: **6**  Support6 File  Click here for additional data file
Genes (14): EIF2AK3, S100A12, YTHDC2, LPIN1, MMP9, DOCK10, PGLYRP1, DOCK9, MCEMP1, IL2RB, GATA3, PNMA1, FBXO21, SDE2

Column: IID3-11-e836-s007.xlsx-O_V-Symbol
Caption: the DEG sets used during clustering analyses can be found in the Supporting Information: **6**  Support6 File  Click here for additional data file
Genes (15): S100A12, UMAD1, ZNF550, HNRNPH3, CD47, SRSF8, QKI, KLHL20, FAM3C, SDE2, LRATD2, PDXK, TAGAP, RECK, MMAA

Column: IID3-11-e836-s007.xlsx-M_O_V-Symbol
Caption: the DEG sets used during clustering analyses can be found in the Supporting Information: **6**  Support6 File  Click here for additional data file
Genes (39): TUBB2A, WARS1, DEFA4, AP1G2, RBP7, CRY1, IL13RA1, PNMA1, EIF2AK3, GOLGA8N, S100A12, YTHDC2, FBXO21, FOXK1, TUBB3, TSPYL1, RPH3A, MCEMP1, MMP9, ZNF550, MLLT3, SDE2, CD177, DOCK10, ROGDI, CBS, LPIN1, HNRNPH1, MESD, SNX9, AGTRAP, LRATD2, CDKN1C, ENPP7, KIAA1671, CD4, RFTN1, MS4A7, KHDRBS1

Column: IID3-11-e836-s008.xlsx-BvsC_p0_05_FC1_5-Gene_Identifier
Caption: number of the DEGs obtained during the class comparison analyses are shown in Table **5**  Support5 File  Click here for additional data file
Genes (518): TSC22D2, CMTR2, NAE1, ITGB5, TCL1A, KDM2B, TMEM63B, NIBAN3, RLIG1, HMG20A, PLEK2, JMY, RPS24, SHPRH, CEP78, CREB1, HACD2, CMTM5, ATR, CD28, AGMAT, SIGLEC5, JAZF1, CLOCK, PPIL3, TMPO, ELP1, NAA35, HOOK3, MSMO1, LRRN3, TIAM1, RPL38, UBA6, ACKR1, PTCRA, MTPAP, KLC3, ACRBP, TAL1, UPF3A, JCHAIN, RAPGEF6, DENND4C, IGH, SEPTIN11, RSPRY1, UBA2, KAT6B, IGF2BP2, PRRC1, HIBCH, PID1, ZNF644, FAM3C, DR1, TNFAIP6, HINT1, SUCLG2, NUP160, SMIM15, SEH1L, H3-3A, TASOR2, SMAD5, PLEKHA1, TREML1, TMEM263, NFATC2, MTERF4, CHD9, THOC2, CD79B, SLC26A2, STYX, MEF2C, HNRNPA0, UPF3B, ZBTB33, PSMD12, NUCKS1, CLEC12A, NPIPB15, PRSS33, YME1L1, SH3YL1, RANBP6, TCF12, TNS1, RHD, THUMPD1, SNRPA1, BLNK, TGFBR3, S100A10, SNRPD2, BACH2, SKIC3, EID2, STRBP, CEACAM6, BCL11B, LYRM7, MUC8, ICE1, G3BP1, ALDH6A1, FOLR1, PPP4R3B, KLRF1, ZRANB2, FCMR, PPP2R5E, FECH, FKBP8, ARL4C, BPGM, ATP2B1, ASNS, AFF3, AQP3, NEDD4L, CRY1, KRT10, F13A1, CCT6A, RILP, E2F2, UTRN, SRSF10, TBC1D9, EVL, PIGK, PLEKHA3, NUP88, CDKN1C, CCNC, KRR1, ALAS2, RRAS2, ATF1, ISOC1, TRNT1, ECHDC3, ESYT2, BRI3BP, SLC39A10, FGFBP2, GADD45A, MTR, SEL1L3, SELENBP1, ITGA4, TSHZ1, RSL24D1, ATAD1, PIKFYVE, RCBTB1, DAAM2, MDFIC, UFL1, CDK6, HBM, ANK1, TAF13, HBQ1, IFI27, COX11, SH2D1B, USP1, DDHD2, PAX5, CACYBP, TNFRSF10A, DOCK10, BBOF1, TOX, NUP54, TSLIG3B, HLA-DPA1, HEMGN, SMARCA5, ATMIN, PYROXD1, STK39, KLF12, GYPA, BIRC3, RPL35, AMIGO2, PHTF2, TRIM10, VWCE, PPP6C, SLFN5, SLC16A7, UHMK1, NAP1L1, EIF2AK3, PANK3, SUN1, MS4A1, CCR7, SERTAD2, GYPB, PEBP1, MBNL1, PDP1, EXOSC8, AKAP9, PLPP5, NEK7, MAF, EBAG9, SREK1, RB1, GMPR, GRB10, RAP1GAP, TMEM43, LEF1, MAN1C1, H1-0, GLOD4, C1QBP, FCGR2B, CXXC5, TCERG1, QSER1, NR1D2, OSBP2, AGPAT5, ADI1, XCL1, TCN1, SELP, CD160, SESN3, TTC39C, RIOX2, TMEM158, CD47, MTDH, GOLGA8N, SP4, ARG1, MIMS2, DCK, TCF4, SMC1A, NELL2, CCDC14, PTCH1, BANK1, SPTBN1, GFM1, RRP1B, ITGA2B, SRSF7, GLRX5, ASF1A, CA1, ITGB1BP1, PRKD3, GOLT1B, ZBTB11, CUL5, POU2AF1, CCDC50, GATA3, SIKE1, FKBP5, MMP8, TRAF5, SLC4A1, APPL1, DCAF16, TRMT13, STK26, SKP2, P2RX1, SLC39A8, CFAP97, ARF6, SLC38A1, RAB30, ARMC1, TRAM1, CLU, TRIM13, S1PR1, POLR1F, THEMIS, DNAJB9, ALOX12, USP14, XK, UAP1, RFX7, DYRK2, ZNF664, RCOR3, HEATR1, ST6GALNAC4, ZER1, TENT4B, TLK1, TM9SF3, AKR1C3, UBE2Q2, AHSP, CD96, ESYT1, RIOK3, GLS, ARFGEF2, NMT2, RAP2A, PIK3C2A, ALG13, KREMEN1, TRIM58, FGL2, DNAJA4, C19orf33, LRRC40, CRIP1, CCR6, SLC38A5, KLF1, BCL11A, ZNF395, TASOR, NOG, KIAA1143, RABGAP1L, EFR3A, CPSF6, MTO1, ZCRB1, HSP90AA1, OLIG1, PRP4K, SIAH2, OSBPL8, CMC1, GPR183, MAPK9, SLC5A3, EIF1AX, GNLY, PPM1K, INPP4B, ABCD3, AGL, RALGAPA1, RCHY1, AASDHPPT, CREBL2, ANP32E, TRIB2, PBXIP1, ITGB3, THEM4, GOLGA8A, SLC25A46, MALT1, SMOX, DPF1, DUSP6, HBD, HSPH1, HNMT, TMEM106B, IER3IP1, ZBTB44, PKN2, SUB1, CMPK1, ANKRD9, PRNP, PBDC1, CCND2, TSNAX, HACD3, RABEP2, PLEKHF2, MS4A14, CEP57, MYL9, IL27RA, BEX2, PPP1R2, FCRL3, YOD1, RPS7, VPREB3, TIA1, MAN1A1, ZBTB38, H2AZ2, TMOD1, C21orf91, RNASE3, IRAK3, UTP25, ZNF121, NPRL3, FAM76B, SLC26A8, HLA-DOB, ATF2, RPL31, SLC14A1, LRPPRC, SATB1, BDP1, C6orf120, CSE1L, TBC1D4, METAP2, TMEM14C, MMP9, NAA15, PHACTR2, TPM1, AKAP11, ZCCHC7, RPL9, STAP1, ACADM, SEC62, LRATD2, FCRLA, IL2RB, EOMES, PRKCA, RNF6, RCAN3, CTTN, TENT5C, CLC, RNF125, HOPX, TPD52, PCSK5, HLA-DQB1, TFAM, PF4V1, TERF1, SH2D1A, CEP68, BUB3, VMA21, CASP8AP2, RNF138, SNCA, EIF3L, NUDT21, ARL5B, RORA, CX3CR1, ANKRD22, NFX1, MYBL1, CAMK2D, RASGRP1, LTBP2, RBM15, MIB1, CA4, DEFA4, BCL2L1, OPN3, PRKACB, NT5DC1, EBF1, CD72, ELK4, RALGPS2, SMC4, ANKH, FCER1A, UFM1, GPR146, ZC3H12D, CACNA2D3, GPR18, VPS13C, SLC6A8, IL1R2, ISCA1, EED, CAMK4, RAB28, SWAP70, MSH6, PURA, MEX3C, TUBB1, SPIN1, ZNF573, ITM2A, FAM162A, ZBTB21, CD177, GPALPP1, RUNDC3A, LIMA1, ETNK1, HYCC1, GZMK, ZMYND11, RAN, LLGL1, TAPT1, TMEM123, LCN2

Column: IID3-11-e836-s008.xlsx-MvsC_p0_05_FC1_5-Gene_Identifier
Caption: number of the DEGs obtained during the class comparison analyses are shown in Table **5**  Support5 File  Click here for additional data file
Genes (50): SOD2, ACRBP, CRACDL, C1QBP, EPSTI1, KDM5D, PIGC, TREML1, TFAM, CHURC1, ITGA4, IFI27, IL18RAP, RPS11, TMEM43, TUBB1, ACTR2, ADI1, LLGL1, UTY, F13A1, FRMD3, LY6E, H3-3A, TSC22D1, H1-0, RPL31, ANKRD9, FAM13A, DDX3Y, NPIPB15, IFIT3, COXFA4, MS4A1, SLC8A1, CMTM5, CLEC12A, RPS4Y1, FOLR1, KCTD20, TBX1, LSG1, PLEKHN1, ITGA2B, NRG1, CD274, TMEM158, LRRN3, OASL, EIF1AY

Column: IID3-11-e836-s008.xlsx-OvsC_p0_05_FC1_5-Gene_Identifier
Caption: number of the DEGs obtained during the class comparison analyses are shown in Table **5**  Support5 File  Click here for additional data file
Genes (85): RPIA, C3orf38, HEATR1, DDIT4, FCRL3, GZMB, ZCCHC2, STAP1, ZCRB1, HLA-DOB, TGFBR3, YME1L1, CD177, ADGRE1, CLC, KIAA1671, SYT11, ITGA4, KLRC3, PAX5, RBBP8, TMEM43, SLC16A7, MRPL22, TNFRSF10B, PTCH1, SLC5A3, ADGRG1, C1orf21, ZFP3, COL18A1, ZBTB16, COL1A1, TBX21, TCF4, MAD1L1, ERLIN1, BEX2, CLEC12A, PIP4K2A, EOMES, PIEZO1, CX3CR1, TIAM1, CCND2, RCHY1, ECHDC3, CEP78, BTN3A2, HEMGN, AP1G2, IL13RA1, GNLY, SIGLEC10, DR1, PFKFB2, COXFA4, RAP1GAP, FKBP5, IFI27, ITGB1BP1, PTGR3, TBC1D9, EZR, FKBP8, KLRF1, PRF1, CMKLR1, CDKN1C, MYBL1, IL2RB, GPR137B, RAB30, SWAP70, TAOK1, XCL1, MS4A1, RABEP2, TIMM8B, PRSS33, FECH, FOLR1, ENPP7, RNF182, ANXA1

Column: IID3-11-e836-s008.xlsx-VvsC_p0_05_FC1_5-Gene_Identifier
Caption: number of the DEGs obtained during the class comparison analyses are shown in Table **5**  Support5 File  Click here for additional data file
Genes (2380): CLNS1A, APBA2, MMP8, IQGAP2, NIT2, MTSS1, PPM1A, KCNJ15, SMIM24, PRPF8, DOCK10, RUVBL2, RPN2, CHM, KLHL6, SSR3, TOLLIP, MANEA, CACNA2D3, SMARCA4, ZNF83, PDIA6, GGA2, NAE1, TOP6BL, THOC1, ARHGEF3, PLEKHA3, SLC30A7, SNRPA1, PSMG4, ERBIN, GPR146, SLAIN1, NOLC1, PRKD3, SORT1, DNAJC9, UBE2E1, SNX5, PHF14, QTRT2, PPP2R5B, HIBADH, KMT2E, PHF6, ASXL1, SUCLG2, EXOC5, RFX5, PIK3C3, CRTC3, CTTN, POLRMT, PPP2R5C, CNOT6L, KLF3, RPLP0, ZNF567, TMEM128, CTR9, ZNF689, BPNT2, PRSS33, PIGP, NOL11, DGAT2, NRAS, ZNF805, USP42, MBNL2, ALG5, BBX, CES2, ACSL1, ARL6IP5, SEC23A, TRAT1, HSPA9, USP47, PPIP5K2, LPAR5, RBBP4, CCDC117, MANSC1, MTHFD2, EIF5, AQR, GCC2, UBA5, POT1, DEFA4, ID3, NUP85, SIGIRR, PVRIG, SRSF10, ZMYND8, HACD2, FXR1, EHD4, NCBP2, MTREX, CD36, F5, NCF4, GUK1, EIF4E, TRMT6, EIF2AK1, TPP2, TRMT13, RBIS, CDC34, NR1D2, IMMT, GIMAP6, LYSET, HTATSF1, SLC26A2, CD72, LYSMD3, MAN1A1, SSBP1, TMEM41B, LSG1, H2AZ2, NOL8, RPS7, RIOK1, NOC3L, RASA1, SLC18B1, ETFRF1, ANGEL2, LRCH3, TASOR, SERINC5, SUCLA2, ALAS2, TCEAL8, ZNF12, DYSF, ALG2, BSG, NPL, TTC19, CAPRIN2, PLEKHB1, RUNX2, USP14, RNF125, CD44, MCUB, HERC2, SP4, HLA-DOB, UFSP2, IDH3A, SGMS1, UTP14A, METTL21A, UBE3C, REV1, H1-10, ERLIN1, SACM1L, SLC66A2, OTUD1, PIP4K2A, FIP1L1, CRNKL1, KMT2A, C6orf120, IKZF5, BCAS4, PPP1R2, LRCH4, HSPH1, ELK3, POLR1B, ZNF22, PPP2CB, RRP1B, EIF2AK3, MRPL54, HSPE1, EZR, NEFL, BRD7, MS4A14, C1QBP, ANXA7, MON1B, RFTN1, GPN1, RPL29, GALK2, PHAX, METTL18, TERF1, TNFAIP8, RPL14, DFFA, FCF1, SLC4A7, ARL1, CAMP, TBC1D4, YIPF5, ZMIZ1, SON, PCMTD1, KRI1, PRELID3B, RAB29, ACRBP, RBM27, SS18L2, LYAR, GOLGA8A, TSPYL4, MGAT4A, HAUS6, RPL35, FNDC4, GIMAP1, CLDND1, TARDBP, SART3, TRIM44, CTNNB1, SEC31A, KANSL2, CEP44, SNCA, GCH1, CCND2, NONO, LRRC47, MAP3K3, CD3G, EED, GNG11, ST6GAL1, AKAP1, SAR1B, HBM, MPHOSPH8, MPHOSPH10, GPN3, CCT6A, MUC8, SLC8A1, AP4S1, RAD21, MSI2, KLHL7, PTMA, PDHX, CD27, TFRC, NDFIP1, KDELR2, KGD4, CEACAM1, CCDC91, MSANTD2, PTGR3, DIPK1A, TREML1, TOR3A, ATIC, JMY, KPNA2, BCAP29, SAXO6, NUP205, MIS18BP1, ITK, KIF3A, CEP43, TESPA1, RLIG1, ZCCHC8, ZNF468, BET1, OSBPL10, DDX19A, FBXO45, TMEM165, ZNF302, PAK4, TMEM106B, SSB, RBBP7, UTRN, ZNF721, HNRNPR, SPIB, MRPS23, DNAJC10, STARD7, PPARA, TMED2, MAPK14, TAF1B, SLC2A3, IPO5, ESD, RP9, TIMM21, CD22, MMAA, MRPL19, REL, RCN2, SELENOS, DAAM2, RBM26, C8orf33, GLOD4, NARS1, COX20, GEMIN4, MBTPS1, TDG, DESI2, LCK, TRIM14, SNAPC5, PHF19, TMEM129, TKTL1, NEK4, ARRDC4, AP2A1, SUZ12, BLNK, SMAD4, LFNG, NUCKS1, TRERF1, DSTN, TCF12, EXOSC10, SLC38A5, SH3BGRL2, GCAT, SNX13, TRMT10C, SLFN5, CPD, RANBP6, MRS2, NIF3L1, LY9, MYC, SPIN1, AGTRAP, GNLY, COX18, MRPL43, LRRC4, SUSD3, AEBP2, APH1B, LUC7L, ATP8B2, EPM2AIP1, ELP2, NUP93, PUM1, FGFR1OP2, GRB10, CUL3, ADGRG5, AZIN1, ADGRG1, HOPX, N4BP2L1, FCGR2B, SMARCA5, HIVEP3, TLN1, TARS3, OMA1, SESN3, DDHD2, CNOT9, TUFM, SIRPB1, RB1, DENND4C, CFD, CCNG1, RAB30, AGMAT, RAB13, RSBN1L, PINK1, LRG1, ETNK1, R3HDM1, PPTC7, GORAB, MPP7, VAV2, MPHOSPH9, CCDC50, ASNSD1, SRSF11, PGM2L1, NSMCE3, SH3YL1, SMOX, SAC3D1, ATAD1, RHD, C19orf12, BEX2, MIMS2, XPOT, NFATC2IP, FXN, SLC35D1, OGT, ARPP19, KLC3, ECHDC3, KLRF1, MSANTD4, CREBL2, AIM2, BCL2L1, CLEC2D, IFI27, NUCLEOLIN, SRSF7, NUDT16, CEBPZ, KLHL9, OARD1, UBXN4, UPF3A, OLAH, SOX4, MAF, TRIM10, MAL, SLAMF1, LY96, SIMC1, RBAK, HAGH, RNPS1, FAM216A, TRIM4, POLG, TMEM263, CCDC14, PATZ1, ZNF789, TMEM86B, SLC22A4, DSC2, KICS2, SLC38A1, LIN7A, FLT3LG, U2SURP, COG6, SFXN1, TNKS, TENT4B, GZMK, ADH5, PTGDR2, RIN2, CLINT1, SIKE1, TRIM52, IPO9, MMP9, LIPT1, CPSF6, NFATC1, HEG1, TLR4, DENR, SKP2, PGLYRP1, PRRC1, ZNF395, TLE5, LUC7L3, RSBN1, TOM1L2, DNAJA4, CD5, PURA, AFF4, MIS18A, NSUN7, ATE1, HMGN1, RFX7, DCP1B, HBQ1, GLCCI1, TMEM243, MIB1, TNFAIP6, SPN, SIRT1, MGAT2, CYP1B1, ANKRD40, ITGA4, SIDT2, SNX1, ZNF706, TECPR2, PABPC4, M6PR, WWP1, ARFGEF2, EIF3I, HPRT1, PRPS2, S100A12, TAGAP, IER3IP1, MYSM1, ARMC10, PACC1, GABPB2, PRSS23, TFB2M, SMARCE1, HEMGN, ATF2, ARL5B, B3GALNT2, SEC63, ZNF14, PCYOX1, VPS13C, PDE12, RYK, RPL24, ATXN1L, PMS1, CHTOP, CDC23, LIMD1, OTUD6B, PRIM1, GYPA, IL13RA1, ADAM28, ARG1, CD19, RNMT, RALA, MALT1, FGFBP2, TMEM126A, ZBTB38, ANKMY2, PM20D2, MBOAT2, PCED1B, TTC27, PHACTR2, DNAJB14, PNMA1, C2CD5, ZNF430, HLA-DPB1, TAPT1, CD164, LILRA5, DNAJB9, NFATC3, NMT1, ESPN, PRICKLE1, TIAM1, FGL2, LRRN3, OFD1, CDKN1C, OGFOD3, OSBPL8, LDLRAD4, KDM6A, ATP9B, TCL1A, NLRC4, SPTLC2, AKAP7, IREB2, SIN3A, ARID1B, HMBS, CD180, ZNF91, C1orf21, TSHZ1, SEC23IP, UFM1, SIAH2, KPNA5, GPATCH11, DLAT, PTGDR, LTB, HS3ST3B1, IMPDH2, C1D, PBDC1, THAP12, SERP1, IRAK3, SEC24B, EIF2S3, NCOA5, SCAF11, MRPL58, QKI, KIF13A, ADO, TRABD2A, LSM14A, TCF7, SHMT2, TAF4, SKAP1, INPP4A, PPM1K, ZNF101, NPHP3, RPAP3, SLC25A24, SF3A3, POGK, UBA2, ROGDI, SVIP, PHC3, KDM2B, PITPNC1, SMDT1, SLC35B3, TTC22, NUDT21, BMX, SLC30A5, ASNS, SLC66A3, PTGER2, PIK3R1, USP38, RCOR3, COMMD10, EGFL7, ZCRB1, IL10RA, CRYZ, BBS2, AUTS2, ATOSA, ISOC1, RRN3, ANKIB1, HSPD1, WDR11, MGA, HDHD2, MTIF2, VSIG4, UBE2H, METTL13, NCK1, ZBTB33, STAM, RDH11, PAX5, SHQ1, PRPS1, RPL6, MTX3, ANKRD44, ECPAS, FOXK1, H2BC12L, MS4A7, TM9SF3, RAN, CHD9, VPS13B, HYLS1, CCNC, TMEM209, IL32, CDKN1B, UBR1, ZNF639, POLE3, HNRNPA0, RCHY1, NAPEPLD, FDX1, ALDH18A1, LTBP3, RANGRF, ELP3, HACD3, RPRD2, KLF1, TSPAN3, CRTAM, METTL23, PI4KA, CPOX, OSGEPL1, PCID2, ZNF518A, UBE2I, NUP62, SDAD1, SLC6A8, UBE2E2, PTGS1, MAGEH1, LARS1, PDE3B, NIPSNAP3A, THUMPD1, ATP2B1, ABCE1, HSPA14, ARIH2, EXOSC1, TXLNG, ERLEC1, TAF13, PANK3, TRAPPC2, MTMR12, CHST2, SCRN1, RIOK3, RUNDC3A, ZFP64, VPS50, SAMHD1, GPR183, RRAS2, IKZF3, TRIB2, LMBRD2, P2RX1, VRK1, TRMT11, REPS2, NOSIP, RBM7, POP5, BZW1, ATP10D, PSMD14, PLRG1, CDK17, TRAF3, SLC25A37, THEMIS, TSPO2, PPA2, LCMT2, PID1, BIRC3, SNRPD2, GNPTAB, MACO1, PRKRA, TAF1, RASGRP1, KIFBP, CEP57, PLEKHF2, FAM76B, CD59, CCDC88C, SEMA4A, NUDT7, COPS8, ZC3H12D, TMED10, MS4A3, BPGM, MTDH, SLC39A10, MDH1, TRAM1, FUCA1, ABLIM1, ARF6, SYTL2, TAOK1, BTAF1, SIPA1L2, ASTE1, STAP1, GSAP, RXRA, CGGBP1, MAP3K4, LCORL, ETS1, ATL2, HLTF, BCL11B, SLPI, AFF3, MIS12, CKAP2, NAA15, CCNG2, LANCL1, PFKFB2, DFFB, ALYREF, AP1M2, PPP1CC, IRF8, HELZ, NAA35, ANKRD9, URGCP, AIMP1, TTC9, FBXL14, YTHDF2, ACKR1, MTRFR, MRPL3, TYW1, DNLZ, NINJ2, ADK, PAG1, TMEM87B, LIMA1, MAPK9, ARID2, PHF10, CDC42, ALPL, PAXIP1, CD2, FURIN, PTEN, TRMT61B, CAND1, GAS2L1, ACSL4, EDRF1, RCBTB1, DDX50, CCT3, CEBPG, HELQ, USP7, CUL4A, DHX36, DTD2, TXNDC15, YME1L1, KDSR, SAV1, P2RX5, OSBPL3, METTL8, RNF10, MAN1A2, YOD1, PDGFD, INTS13, RAB18, CHD2, VEZF1, CYLD, IKBKB, CNOT7, MDC1, MICU2, SERBP1, RPL31, STK39, SEC62, SP3, IL6ST, CAAP1, OCIAD1, UBTD2, INHBB, ATP6V0E2, DUT, PRKACB, JAZF1, IL2RB, DHX15, MS4A1, TPM1, TASOR2, ZNF507, EIF1AX, GTPBP4, ADORA3, HNMT, PNISR, MED29, SRP72, ADARB1, VEZT, YTHDC1, QDPR, CA1, ZDHHC2, POU2AF1, NIPAL3, ACBD3, SPRING1, ZMYM4, SAMTOR, FKBP1B, OTUD4, WDR36, ZAP70, ILKAP, PSMD10, RILP, CCDC22, MLXIPL, DYNC1I2, MORF4L2, CFAP298, BLOC1S4, ZYG11B, TSLIG2, FLVCR1, HNRNPD, SH2D1B, FCRL5, ORC2, LRPPRC, CCAR1, RUVBL1, AP4E1, MRPS2, CAPRIN1, CD79A, ZNF124, ZBTB24, NEDD4L, SOCS7, IKZF2, RNF123, NDUFA5, FPR1, HARS1, CX3CR1, TRIT1, SAP30, UCHL3, ARMC1, PPIL1, FHL2, LYSMD2, WDFY3, LSM2, MCFD2, SIRPG, LYPLAL1, ZBTB11, MACIR, GBGT1, DDX10, CYB561A3, SRP9, OXCT1, CHAMP1, GRSF1, DENND6A, VMA21, S100P, PPA1, OLFM4, TAF3, BCL11A, NDUFS1, BANK1, HNRNPDL, RTN1, RNF170, GORASP2, FKBP5, NUDT9, CCR7, ALOX5AP, CFAP68, PYHIN1, RPS16, TXK, CEP85L, MAN2A1, LCLAT1, AAK1, ADI1, RAB2A, SLC9A6, KCTD18, CCSER2, PHC2, MTURN, ADD3, ATP8A1, ADSL, KLF13, TMOD1, LBH, SCAF4, ZXDB, ABRAXAS2, PCSK5, CYFIP2, JMJD1C, ZNF107, GYPB, CUL5, ANAPC4, PIGK, ENDOD1, WDR59, PDE7A, DYRK2, ZNF146, PABIR1, PRNP, SMAD5, UBAP2, ASF1A, FAM117B, MSMO1, GRINA, NAA40, SPTAN1, PWP1, FYRD1, CD7, DYNLT3, MYCL, EIF4B, NSA2, STAMBPL1, ZC3H14, GNAZ, SMIM15, BMPR2, CENPC, BUB3, LRR1, ZNF217, RNASE2, AZU1, CBR4, TRAF5, HEATR3, EIF3E, NDUFAF4, CFAP20, ATM, IGH, ITGA2B, MYO7B, APEX1, NSUN6, ITSN2, CCT4, HMGN3, ZNF644, NPRL3, TSEN15, BUD23, RBM18, YWHAQ, BAG3, CBS, FUT8, TOMM70, GPX7, CLU, KLHL24, RCAN3, MEF2C, TSPYL1, CCDC134, GNA13, SLC16A7, LLGL1, SLC30A1, SDE2, CCT7, PTPRCAP, LEPROTL1, SLC5A3, PSMD12, UHMK1, IMPA1, HAL, CDC14A, FEM1B, RNF141, LPAR6, R3HDM4, TMEM170A, NAIP, MAT2A, TMEM50B, MBNL3, RAP1B, CYSTM1, PPP3CC, PRR5L, IFIH1, RBM48, CDK4, GNE, ZNF322, RPS18, FASTKD3, HMG20A, ANKH, TUBD1, CCT2, DPCD, IGIP, TLK1, S1PR1, RNF168, MGAM, SKIL, GHRL, MRI1, DERA, RIOX2, METTL14, CASP3, CSTF2T, FUNDC1, RPL3, ABRACL, ANK3, KLHDC8B, ZNF600, PYROXD1, NEDD1, MPO, TIAL1, SCAF8, GPR137B, ASB3, NECAP2, KLRB1, PTP4A2, TMEM109, ELAVL1, GPR171, ELOVL7, SELENOH, CCT8, FASTKD1, HNRNPA3, TCOF1, DCPH1, SLC7A6, RPL9, HSP90B1, FBXL3, BORCS7, PHTF2, PIEZO1, FCER1A, UBR5, CDKN2AIP, HSF2, HLA-DQA1, DLG1, GUF1, C1orf52, FAM3C, MYCBP2, MRPL39, LRIF1, DDX24, EEA1, RALGPS2, TRIM28, KIAA1143, GPRASP1, SPARC, TRAF3IP3, GALNT1, CTDSPL2, TSLIG3A, GMCL1, RO60, RIF1, FYN, DDHD1, HNRNPH1, RPL19, PSIP1, PTPN11, TMEM14A, ZBTB1, UBE3A, BNIP3, RECK, ILF3, CEP104, WTAP, PRMT2, RPA1, ZSCAN18, MFSD8, EIF2A, TMEM161B, RFK, ZBTB44, DPF1, CYB5B, ANKRD27, CEP164, RPF1, ZNF765, TSN, ACVR1, HACL1, GRIP2, ABCA1, NUDT19, PBXIP1, CCND3, IL1R1, FOXP1, IBTK, MRPS25, TPST1, ZCCHC10, SOD1, PPP1CB, RNFT1, ZNF585B, CR1, EID2, RAI1, MRPS18B, USE1, MCM9, HPS5, TMEM168, PMAIP1, PLPBP, RACGAP1, STMP1, RNF24, OPN3, ELK4, HLA-DQB1, YTHDC2, GOLPH3, AKAP9, CCDC59, SMC1A, H2BC21, OLIG1, AKR7A2, EIF5B, HNRNPM, SRRM1, GADD45A, PASK, GTF2H3, RPA2, ELP1, NRROS, P2RY10, ARL4A, AKAP11, LRRC8C, LCN2, ITGAV, NAA30, ALDH3A2, IER5, ANK1, PDS5A, PLCXD2, INPP4B, SREK1IP1, RNF38, CBFA2T2, CD2AP, PRKCA, DR1, DNAJC21, UBXN6, BOLA3, ITGB1BP1, TUBGCP3, PPP2R5E, KLHL15, COG5, MESD, NUFIP1, SLC26A8, KLF12, CNPY2, LDHB, IL18RAP, SH2D1A, CBFB, POLR3B, NNT, USP16, OXR1, ZMYM2, DERL1, ASXL2, SENP6, SLC39A8, MTO1, ESYT1, UBL3, INSIG1, NCOR2, SRSF5, KIF1B, MDFIC, GALNT14, TP53RK, TNFRSF25, PFAS, NTNG2, ZNF573, RALB, KLHDC8A, PSMG2, DCAF13, BCLAF1, COPS4, SNX9, ZC3H7A, DMXL2, BAG4, ICE1, CLIC3, PRDX6, CCNT2, FAM162A, MAGT1, TMEM64, PRPF39, CR1L, NUP43, TSNAX, ATP11C, CD3D, LNPEP, CREB5, AHSP, YY1, CD1D, SLC2A6, CUTA, ZC3H15, SMIM19, KRIT1, TRIM68, UBP1, CEP350, PADI4, PEX3, CASP5, ECI2, MRFAP1L1, ISCA1, GSPT2, CITED2, UTP23, UCKL1, RPS17, IGF2BP2, MAFF, WDR7, ASPH, NFX1, SLTM, SET, CAST, MTA1, ADGRG3, YBEY, TNRC6C, MYL4, SLC25A39, SYNE1, SELENBP1, ITGB3, PRPSAP2, CFAP97, RSPRY1, ZFP3, SAE1, AMMECR1L, MARCKS, ACTL6A, ATXN7L3B, LRIG2, ZNF227, UPF3B, LTF, ANKRD22, DPYSL2, BCAS2, SMAD3, STRBP, DDX18, KRT10, PPP1R15A, PPIL4, DBR1, RARG, MLLT10, MED1, MRPS26, GIMAP7, RCC2, LYPLA1, PCNX2, PPIL3, C15orf40, UXS1, GRPEL2, TC2N, ANP32E, CCNB1IP1, NUP160, POU2F2, ELOA, GCN1, EBAG9, FAM199X, POLR2B, HEATR1, KLHL5, HOOK3, ARL6IP1, QRSL1, HLA-DMB, DNAAF5, RRM1, MAML2, MTF2, RPL15, ITGB1, DENND2D, ZFP62, TAF2, OSTC, ERCC5, CRY1, TBC1D31, MORC2, ADCK2, ZBED5, SLC38A2, FSAF1, TCF4, BBOF1, ARHGEF18, MSH6, KLHL28, NUP37, TCERG1, CXXC5, APPL1, TMC8, KCNA3, ARHGAP35, AMIGO2, SMYD2, METAP1, LYRM7, MAPK6, GOPC, GLRX5, GOLT1B, MDH2, ATP5F1A, ZNF608, EIF3L, HLA-DRA, ZZZ3, PRP4K, THOC2, PABIR2, RAP2A, CMTM5, IRF2BP2, TGFBR3, ZNF655, EPRS1, HSP90AB1, ETV3, DCUN1D1, HLA-DPA1, DPM2, CEACAM4, TUT4, MRPS30, IARS2, KHDC4, REST, GATA3, ARMCX5, SPTSSA, THAP1, YLPM1, AFG2B, NOP58, ORM1, CEP68, STYX, SINHCAF, BIN1, FOXO4, CACYBP, C21orf91, RPL18, MRPL9, API5, PNPLA8, CHIC1, MIEF1, SATB1, OGFOD1, RAP1GAP, ZNF260, SPTB, UBQLN1, GCSH, GLS, UTP18, FTO, TSPAN13, ZNF140, MLLT3, BTBD1, PTGER4, EEIG1, METAP2, FBXO21, LIAS, MAST4, FNTA, MS4A4A, FCMR, NR2C1, ESYT2, TMX1, SFPQ, SETDB2, BLOC1S6, ALOX15B, ABCD3, FBXO28, SLC39A6, SIGLEC5, PHC1, PLPP5, MLEC, F2RL1, GAR1, CSNK1G3, ANKLE2, DDX21, SLC25A43, CD47, CALHM2, PPIA, ST6GALNAC4, PRPF38A, BDP1, TMEM63B, LMAN1, CLEC12A, NUP88, ITGB7, LTB4R, ANKRD10, RNF138, YPEL1, TRIM58, CSNK2A2, EBF1, ZNHIT6, RPS6KB1, SRPK1, LPIN1, C1orf174, CDC42SE2, CREB1, DHX29, MRM3, MRPS27, NUDCD2, TIA1, SFT2D2, VPS35, CTDSPL, IL7R, NUP210, VPS36, RIOX1, ZNF559, C1QA, BCL2, EAF1, CDC25B, SNX18, AFG3L2, TPD52, MSRB3, ZBTB21, ALG13, TMEM14C, NAA16, AKR1C3, DARS1, EXOSC7, SAMM50, RUNX3, ATAD2B, ALOX12, CRIP1, XRCC6, UFL1, KLHDC10, PRDX4, GIMAP4, ZKSCAN8, NUP133, ZNF512, SPOCK2, RPP38, GTPBP8, UNG, CLC, TENT2, PAPOLA, WDR47, C5orf24, ENPP7, WDR75, BLK, HEATR5B, VPREB3, GSPT1, SOCS2, PCMTD2, CMPK1, DNAJC24, SLC7A5, LATS1, EIF3M, SLC22A15, RIOK2, PREPL, EXOSC8, SRPRB, PDHA1, EIF3F, SLC35A3, PSMC2, IRAG1, ATXN10, NPAT, MED14, TCEA1, GNPAT, PNRC2, ERMP1, TMEM245, ARL10, ESCO1, PEBP1, NUP54, C5orf22, PRKCH, MTERF3, GPR84, EFR3A, ENOSF1, DAAM1, DCP1A, SERTAD2, MMUT, ACBD5, ESF1, RORA, ANKRD36B, SKIC3, FN3KRP, DIS3, REPS1, TSC22D2, MOSPD1, CLOCK, SMAD7, C11orf58, LINS1, CD96, GSKIP, ENOPH1, DPP7, TGDS, ITGA6, DIS3L, NAA25, TTC39C, ITM2A, CD81, FAABTP, ATRX, BHLHE40, TNRC6A, PTPN22, PHOSPHO1, SYPL1, CBLL1, TMEM203, CD1C, MTPAP, ACSL5, PHF20, XIAP, CMC1, TMEM230, ZHX1, KPNA3, AQP10, ERCC6L2, SOX15, LTBP2, ATP1B2, HADH, CD74, HDHD5, GPD1L, ARL4C, NLRC3, SMC3, GPR18, FUBP3, SGPP1, SYNCRIP, NIBAN3, IL1RN, MAPK1IP1L, MRPS35, SNRNP40, RETN, PROSER1, CCR1, NIPSNAP2, HNRNPA2B1, PDP1, RABEP1, ADIPOR1, ICE2, CAMK1, PIK3C2A, CWC27, ARID5B, NEMF, KLF4, RFC1, ELANE, PKN2, CYP4V2, MAK16, CSE1L, RHOH, TBL1XR1, KTN1, TRA2B, EOMES, FAM220A, RNF139, ATL3, CDK12, RAP2B, EEF1A1, ANAPC5, MED28, DMXL1, VWCE, RDX, MCEMP1, PHACTR4, RTL6, NTPCR, TMEM123, LHFPL2, AGPAT3, SMARCAD1, E2F2, SMN1, URI1, PCSK7, ATP6V0A2, IFT80, AQP3, CNIH4, C12orf75, USP1, IL1R2, VTA1, ZCCHC3, PRKCQ, NPM1, MTRR, HPS1, CNOT2, ZBTB26, THUMPD3, KLHL36, CNIH1, ELAC2, XK, WBP11, CPEB2, SNX30, SLC4A1, RABEP2, ZNF627, NAAA, GLUD1, ATP2A2, NFATC2, NOG, DDX1, C2orf69, LOC400499, DNMT1, PTGES3, SUN1, PRKX, IL18R1, ERAP1, WDR3, PTCH1, MON2, FAM169A, KCTD6, ANXA3, NEK7, MCM3, DDX39A, CTSO, TENT5C, DNM1L, METTL3, FCRLA, H2BC9, RAB12, YBX3, BTN3A3, TTYH2, SIDT1, CTSG, TLR2, CLEC4E, PCGF5, POFUT4, HBD, UMPS, ZNF3, SMIM14, BZW2, NDUFA9, TMEM158, DCK, LRIG1, CAMK2D, STK26, ASAP1, SRSF1, SCP2, GPATCH1, TMF1, C12orf57, SLAIN2, RECQL, UTP25, RBM17, PAPOLG, SEC23B, STT3B, EPOR, SMARCA2, N4BP2L2, RASA2, ATMIN, RAPGEF6, MYBL1, MTR, CD79B, DENND11, EVL, SOCS1, FBXL17, CRBN, MYL9, CBX6, CLEC4D, HEATR5A, TBC1D9, TMEM181, PAXBP1, TBX21, RETREG1, RPL10A, TMEM223, GIMAP2, RAD17, SIGLEC10, RNF6, CDA, MSH2, AGPAT5, BTLA, CRISP3, PPHLN1, UBE2Q2, TBC1D20, SUCO, PIKFYVE, PTCD3, BACH2, EPB41L3, SETD2, STMN3, LLPH, MTERF4, CLASP2, LRRC58, MED23, SLC25A40, MEX3C, NOL9, ATF1, ZBTB4, PAQR8, ALG8, LAX1, LEMD3, COG2, ZBTB7A, RABGAP1L, PAIP1, RFC5, FBL, LDLRAP1, AASDHPPT, PDCD7, ORC5, DTWD1, ZMAT3, HVCN1, SORD, HP, UBASH3A, LIN7C, PEA15, RASA3, DIPK2A, KHDRBS1, COIL, ERG28, SHPRH, TNFRSF12A, LTN1, UBE2G2, PARP12, MOB3B, TES, ST13, CBLB, RNASE3, FOXO1, CSPP1, PPWD1, ATP5MC3, CAMK4, RAB28, PNN, EIF3A, PDCD2, UTP3, ZNF770, NSMCE4A, TSLIG3B, QSER1, IARS1, SLC25A32, DROSHA, ABHD14B, RSL1D1, IDE, HCCS, NXT1, MBTD1, TMED5, DHX9, CD244, DBF4, SGK1, SETD5, PPP4R3B, ZNF664, TNIK, SOCS4, IPO7, SGTB, DDX60, FCRL3, CEP78, TGM2, FAM13B, UBA6, BRI3BP, RPUSD4, NMD3, SLC25A36, SMURF2, ZNF827, USF3, RPS10, OSBPL1A, OCIAD2, MRPS9, CASP8AP2, HIPK3, FCAR, FAM174A, SRSF3, FMR1, CEPT1, GMPR, TCF3, SHTN1, WRNIP1, DUSP6, CMTR2, CD177, MFSD6, PRF1, AKAP19, AGA, CHMP7, NFKBIE, HNRNPC, KDM4C, KLHL42, SHLD2, RPS4X, BEX5, EML4, ILF2, ARPC5L, ZBTB20, HSP90AA1, SSRP1, DPP4, ZER1, THBS1, FUBP1, PITRM1, TMEM204, ARHGEF12, RINT1, OSBP2, SEH1L, TMEM134, CEACAM8, FBXO3, CD247, RBM12, SMNDC1, KLHL20, HMGB1, PSME4, G3BP1, MEAF6, FAM204A, RALGAPA1, UBR3, MAD1L1, NRIP1, RPL22, UAP1, TBCK, TNS1, GFM1, NR2C2, GOLGA8N, RGL4, MPRIP, PCNP, IL27RA, MOAP1, RNASEH1, SUGT1, SNX4, PIK3R4, USP36, GSE1, BICDL1, G3BP2, MAN1C1, FRYL, HIC2, ABI2, GPALPP1, CDK6, COX11, PGGT1B, TBCCD1, RPL36, LRRC40, BAG5, ZNHIT3, TFAM, GLT8D1, BRD1, HIBCH, SMC5, NECAB2, ZFR, HYCC1, PNPT1, C3orf38, DHRS3, STIM2, RRS1, TADA1, KRR1, ZNF264, UBE2D2, EIF3H, FTSJ1, SEC24A, TLR5, TMPO, NUS1, NDUFA12, ZNF117, NAP1L1, DCAF16, SARAF, SYNRG, PDLIM7, SMC4, CHORDC1, RBM8A, RUFY3, RNF130, CYCS, DUSP7, FKBP8, HNRNPA1, FAM78A, NQO2, SYNJ2, RPS21, ZDHHC20, ALPK1, TNFRSF10A, ITGB5, CD28, PTPN4, CD6, RBM15, ITPR1, AKR1B1, MRPS31, USP30, AGK, SWAP70, RPS24, NHLRC3, EIF1AY, SAMD3, ZFP90, SPPL2A, ZNF329, TOX, LSM5, MBNL1, PRPF4, SELP, ABHD10, TCN1, PPP1R8, BIRC6, LEF1, NELL2, AGL, GATC, NT5DC1, P2RX7, ARGLU1, KSR1, SAMSN1, ZNF45, TIPRL, XCL1, RFC4, ZFP36L2, APPBP2, S1PR5, POGLUT1, KIF2A, KREMEN1, SETD6, ZNF121, JADE2, EIF3J, ITPKB, PDE8A, TGIF2, PLEKHA1, TCEAL4, ZRANB2, FECH, NUP107, DIMT1, SUB1, CBX5, NMT2, TRNT1, USO1, CD84, OXNAD1, ANXA4, TOP2B, DEK, EIF4G2, UBE2N, CAPN2, SOAT1, INTS10, HINT1, KLRC3, CLIP4, SLC48A1, CCR6, SLC6A16, AKT3, MAP3K1, MRPL57, TMCC2, PAICS, CMC4, TNFSF14, PPP6C, AMMECR1, CA4, TAL1, PTCRA, SKIC8, ZNF75A, H1-0, S100A10, ACKR3, PRPF19, SSR1, DMTN, FAM241A, ZNF529, CLEC10A, NOB1, ZMYND11, PRAG1, NIFK, TRMT1L, FNBP4, HNRNPH3, TMX3, PLEK2, DDX20, ROPN1L, ACADM, SRRD, SEC22C, PPP1R16B, FBXL16, MORC3, TGFBI, FAM107B, FYTTD1, KAT6B, CTCF, EEIG2, DOCK9, TGIF1, AP5M1, CPSF3, ZCCHC7, MAP4, CD86, TOMM20, NSG1, PTER, TRIM13, FOXJ3, NR3C2, GLO1, CEACAM6, FBXW7, GNPNAT1, UBXN2A, LAT, MYO9A, SEL1L3, PRKCI, ZNF451, HSPA13, BEX4, PPM1L, LRATD2, SPTBN1, ADGRE2, ADNP, THEM4, ANKRA2, SLC25A46, ZNF420, RBM38, DCLRE1C, SREK1, EID1, RAP2C, CD160, AASDH, HERC1, TOMM5, XPO1, ATR, MUC5AC, REEP3, POLR1F, GZMB, ABCB10, ALDH6A1

Column: IID3-11-e836-s008.xlsx-MvsO_p0_05_FC1_5-Gene_Identifier
Caption: number of the DEGs obtained during the class comparison analyses are shown in Table **5**  Support5 File  Click here for additional data file
Genes (40): KIR2DS2, CEACAM8, HBD, HEY1, KIR2DL2, LDLR, PLEK2, MS4A7, LARP1, TCF7L2, GLUL, SIRPB2, C1orf21, NAIP, CEP78, AP1G2, PRMT2IP, TPGS2, BLTP3A, FKBP1B, UTS2, PIP4K2A, TRIM58, KLRC3, DEFA4, MKRN1, TUBB3, KIAA1671, RPH3A, TMTC1, CD177, PRSS23, WARS1, AMFR, CDKN1C, MYOM2, IL13RA1, ADGRG1, TUBB2A, ENPP7
